Paper: PMC7705379
Gene lists read by software from the paper's tables and supplementary files (Rummagene). Names were converted to human gene symbols, whatever the organism studied; row order is not kept.

Column: Table_2.XLSX-Sheet1-Unnamed_0
Caption: profile for all experimental groups, which were distinguished by three factors (Figure 4B and **Supplementary Table S2**)  Multivariant PLS-DA analysis index. VIP, sMC, and SR index for 130 proteins compared between groups (CNT vs. SAD and FAD), (CNT vs. SAD), (CNT vs. FAD), (SAD vs. FAD)  Click here for additional data file
Genes (98): ACTB, ACTBL2, ACTG1, ADH1B, ADH4, ADIPOQ, AGT, AHSG, APCS, APOA1, APOA2, APOE, APOH, APOL1, ASS1, C1QA, C1QB, C1QC, C1S, C2, C3, C6, C8A, CASP14, CD5L, CFB, CFD, CFH, CPN1, CPN2, CRP, DST, EFEMP1, F12, F5, FABP1, FBLN1, FCGBP, FGA, FGB, FGG, FN1, GC, GSN, H2AC18, H2AC20, H2AC7, H2AJ, HABP2, HBA1, HBB, HP, HPR, HRG, HRNR, IGLL5, ITIH2, ITIH3, KRT1, KRT10, KRT14, KRT5, KRT9, LBP, LGALS3BP, LPA, LRRC10B, MB, ORM1, PEBP1, PLG, PLTP, PON1, PRDX2, PRSS1, PRSS2, PZP, RBP4, S100A8, SAA1, SAA4, SERPINA1, SERPINA10, SERPINA4, SERPINA6, SERPINA7, SERPINC1, SERPIND1, SERPINF1, SERPINF2, SERPING1, SHBG, SORD, TF, THBS1, TTR, VTN, VWF
